Gene lists read by software from the paper's tables and supplementary files (Rummagene). Names were converted to human gene symbols, whatever the organism studied; row order is not kept.

Genes (9): ARPC3 CHD4 DHX15 HDGF MTA2 RBBP4 SSB TBL1XR1 ZC3HAV1
Column: ADVS-9999-e21445-s001.xlsx-Supplementary_Table_9-Unnamed_2; ADVS-13-e21445-s002.xlsx-Supplementary_Table_9-Unnamed_2

Paper: PMC13336028
